Source: Rummagene, which extracts columns of genes from supplementary tables. Genes are given as human symbols even where the study used another organism, and not in the table's order.

Genes (90): IL6R, LTBP4, NUCB2, APOF, TIMD4, FHIT, CSK, PRSS53, PINLYP, MIF, GPR37, CCL16, FBLN1, MMP3, ULK3, LMOD1, PLAU, RIGI, SHANK3, ECM1, WWOX, DPP4, TNFSF12, NFKB1, CELSR2, SMOC1, FOXO3, IL1RN, IGFBP3, ADAMTS8, PNMA1, CEACAM8, APOB, NCR3LG1, APOE, SUSD5, MST1, KLC1, PRKAB1, DAG1, VSNL1, ANGPTL4, DHX58, LPL, ANXA11, AAMDC, PCSK9, WFDC2, SPAG1, IER3, DMP1, PRSS3, NEXN, THY1, PLTP, MSMP, CFHR3, GSTT1, FER, LILRA3, PRKD2, DPEP1, ABO, PRDX6, APOC3, TGFB2, MMP13, THBS2, GALNT2, OMG, LPA, SERPINA1, CCN2, ADH1B, MAP3K3, PDLIM4, PRKAR2A, LRP4, SMPD1, CCDC80, MMP12, COL6A3, EFEMP1, MLN, IL12RB1, ZPR1, SEZ6, FLT3, PCSK1, LILRA5
Column: mmc2.xlsx-Table_S3-exposure; mmc2.xlsx-Table_S7-exposure; mmc2.xlsx-Table_S9-outcome; mmc2.xlsx-Table_S10-exposure

Genes (70): NFKB1, SHANK3, TIMD4, PRSS3, SPAG1, AAMDC, IGFBP3, DPP4, LMOD1, CFHR3, WWOX, IL12RB1, GSTT1, MIF, GPR37, DPEP1, MLN, GALNT2, CELSR2, LPA, ABO, MMP12, SEZ6, OMG, RIGI, THY1, APOE, COL6A3, THBS2, IER3, LILRA3, PINLYP, LRP4, LILRA5, PCSK9, ADH1B, NUCB2, PNMA1, ANXA11, ADAMTS8, APOF, CCDC80, LPL, FHIT, PLTP, IL1RN, PRSS53, ECM1, PRKAB1, FBLN1, SMOC1, SMPD1, CCN2, KLC1, PRDX6, SUSD5, CCL16, MST1, PCSK1, PDLIM4, IL6R, DHX58, EFEMP1, SERPINA1, PLAU, NCR3LG1, MMP3, TNFSF12, VSNL1, APOC3
Column: mmc2.xlsx-Table_S4-exposure

Genes (77): RIGI, FLT3, PRKAB1, ABO, PRSS3, MMP12, CELSR2, TIMD4, DPEP1, NEXN, PINLYP, ANXA11, LMOD1, FBLN1, MIF, GALNT2, PRDX6, AAMDC, CCDC80, PLAU, PRSS53, GSTT1, EFEMP1, THBS2, LPA, CCN2, GPR37, FER, ADAMTS8, VSNL1, CCL16, PCSK1, LILRA3, SUSD5, TNFSF12, CEACAM8, OMG, PDLIM4, IL1RN, THY1, SERPINA1, APOE, NFKB1, NCR3LG1, TGFB2, DHX58, NUCB2, PCSK9, SMOC1, MST1, MMP3, WWOX, MLN, WFDC2, LTBP4, FHIT, SMPD1, APOF, APOC3, IL6R, IL12RB1, KLC1, CFHR3, LRP4, LILRA5, DPP4, ECM1, PLTP, COL6A3, SPAG1, PNMA1, LPL, SEZ6, IGFBP3, ADH1B, SHANK3, IER3
Column: mmc2.xlsx-Table_S5-exposure

Paper: PMC12221610
